Source: Rummagene, which extracts columns of genes from supplementary tables. Genes are given as human symbols even where the study used another organism, and not in the table's order.

Genes (22): TTC3 CHERP PMS1 PPP3CA CLDN1 CD59 CLDN16 AKAP19 ASNSD1 LMO2 MASP1 HIBCH SLC35E1 P3H2 NAT10 KL SMIM7 EGF PLXNA2 ABTB2 ABCC1 IL1RAP
Column: mmc6.docx-2-

Genes (9): SPARC PALLD SLC35E2B CPO PDE10A MB CHERP IL10RB CEBPZOS
Column: mmc6.docx-3-Gene

Paper: PMC9297103
